Source: Rummagene, which extracts columns of genes from supplementary tables. Genes are given as human symbols even where the study used another organism, and not in the table's order.

Genes (10): DAGLB ELP2 FHOD3 DMAC1 IGF2R DEPTOR AGMAT NRAP PCNT BSG
Column: pone.0195788.s002.xlsx-Sheet1-Gene
Caption: candidate reQTLs across 6 traits (12 unique gene-environment trait pairs) (Fig 2; Table 1; **S2 Table**)  All reQTL-tSNP pairs FDR 10%.All candidate reQTLs (FDR 10%).(XLSX)  Click here for additional data file

Paper: PMC5901994
